Paper: PMC7396870
Source: Rummagene, which extracts columns of genes from supplementary tables. Genes are given as human symbols even where the study used another organism, and not in the table's order.

Column: EMBJ-39-e103457.nxml--Gene
Caption: GluA1GluA2GluK2GluK3GluN2Bβ‐ActinGAPDH
Genes (6): GAPDH GRIA1 GRIA2 GRIK2 GRIK3 GRIN2B
